Gene lists read by software from the paper's tables and supplementary files (Rummagene). Names were converted to human gene symbols, whatever the organism studied; row order is not kept.

Genes (13): P2RX3, LMX1B, MDGA1, EBF1, RUNX1T1, SLC17A6, ONECUT2, PAK3, SYAP1, KIF5A, AKAP12, NHLH2, AMOT
Column: fcell-12-1341373.nxml-TABLE_3-Gene

Genes (320): SSR4, PABIR2, ZCCHC12, MTMR1, GPRASP1, SLITRK4, FTSJ1, FLNA, POLA1, SLC6A8, PCSK1N, STEEP1, WDR44, MAGED4B, DYNLT3, PRDX4, KLHL34, ARMCX6, SYP, NONO, BEX4, MPP1, NUDT11, PRPS1, ZMAT1, BCLAF3, GABRQ, ARHGEF9, EFNB1, PNMA3, RPL39, CAPN6, OR13H1, MSN, DKC1, NALF2, RTL8B, ZCCHC18, NLGN3, ARMCX1, AIFM1, FOXO4, PPP1R3F, SLC10A3, PNMA6A, RRAGB, UTP14A, MID1, SOX3, MAGEE2, FMR1, RBMX2, MAGT1, ATP6AP2, FAM199X, LPAR4, NAP1L2, CENPVL3, GDI1, PSMD10, MID1IP1, SEPTIN6, TCEAL5, PDZD11, PHKA2, SH3BGRL, SPIN4, UBE2A, SMIM10, NXT2, THOC2, SMARCA1, RPA4, VMA21, ZMYM3, SPIN2A, HTATSF1, MECP2, PNCK, SLC9A7, PHF8, TMEM255A, OCRL, RAP2C, CETN2, CASK, APLN, IDH3G, ARMCX2, ZNF711, SCML1, ACOT9, BCAP31, ZNF280C, WNK3, PQBP1, ARMCX3, RLIM, ELK1, ZBED1, ATP6AP1, DCAF12L2, IDS, NBDY, IL13RA1, RAB39B, ARMCX4, CDK16, STAG2, TAFAZZIN, TCEAL9, HEPH, NUDT10, TSPYL2, SLC25A5, TMEM35A, RAB33A, DLG3, RPL36A, PDZD4, APOO, MAGED1, TRMT2B, IRS4, UBQLN2, VBP1, TCEAL8, RBM10, TRO, MAGEH1, ACSL4, ETDC, TCEAL4, PIGA, CSTF2, RTL8A, HDAC6, ARMCX5, CUL4B, GABRE, GPR173, MMGT1, EMD, SLC25A14, MED12, TCEANC, RNF113A, YIPF6, GDPD2, PCYT1B, DRP2, CCNQ, PWWP3B, NKAP, RADX, BEX2, CHIC1, UBL4A, BRCC3, GPRASP2, TEX13B, TAF9B, SLC38A5, LAGE3, DCAF12L1, SUPT20HL2, RAB9B, CHST7, RBMX, CLCN4, PGAM4, GLA, AMOT, TMEM164, TMEM47, IGBP1, CCDC160, MCTS1, MOSPD1, EOLA2, SLC7A3, DCX, CRIPTO3, RPL10, RTL5, PLP1, RPGR, OGT, FHL1, EDA2R, TMSB15A, HPRT1, TCEAL3, GLUD2, EBP, PAK3, BEX3, GPC4, G6PD, HMGB3, WDR13, ZNF449, MBTPS2, TCEAL7, ITGB1BP2, NAA10, ARHGEF6, MBNL3, RTL8C, PIM2, TSR2, MORF4L2, DUSP9, GNL3L, ITM2A, CHM, PRRG3, TCEAL2, INTS6L, TIMM17B, CCDC22, KCNE5, HCCS, NDUFA1, BEX5, ZDHHC9, COX7B, MOSPD2, PRAF2, GTPBP6, GRPR, CDX4, MTM1, MAGED4, ZNF182, SPIN2B, GRIPAP1, ZNF41, NKRF, SCML2, SMIM10L2A, SOWAHD, HSD17B10, SAT1, FAM50A, RPS6KA6, LRCH2, ZBTB33, PHF6, SHROOM2, PRPS2, POU3F4, ZNF275, EOLA1, OTUD5, TCEAL1, NSDHL, TIMM8A, PGRMC1, GPKOW, PLP2, WWC3, ARAF, RP2, TFE3, MAGEE1, SMIM10L2B, TIMP1, PDHA1, PORCN, DNASE1L1, JADE3, CLCN5, ATRX, WDR45, HNRNPH2, PJA1, CD99L2, KLHL15, CENPI, USP51, ZXDB, FUNDC2, LAS1L, HAPSTR2, AMMECR1, KLHL13, PLXNA3, RPS6KA3, ZXDA, ZNF185, TAF1, CNKSR2, COL4A5, PGK1, SLC35A2, IRAK1, VAMP7, PABPC5, FAM3A, ERCC6L, ATP11C, SMS, SUV39H1, HUWE1, AMER1, SNX12, GSPT2, UXT, PPP2R3B, PDK3, ZIC3, PBDC1, APEX2, SLC16A2, NDUFB11, KRABD4, ABCB7, BEX1, TMEM185A
Column: Table1.XLSX-S_Table_2_XCI-Supplementary_Table_2_XX_XY_gene_expressio_ratios_of_chromosome_X_16_and_5

Genes (320): PRAF2, LPAR4, PNCK, SH3BGRL, CENPI, PLXNA3, GDI1, SCML2, WDR44, CCDC160, NKRF, SLC6A8, RBMX2, DCX, AMER1, SLC38A5, VMA21, PABPC5, ZDHHC9, RRAGB, ACSL4, NSDHL, APLN, EDA2R, NKAP, COX7B, GPRASP2, EOLA1, ACOT9, GABRE, SCML1, GSPT2, USP51, ZBED1, COL4A5, PIM2, SMIM10, ZMYM3, MAGT1, GPC4, SEPTIN6, FLNA, PGRMC1, OR13H1, WNK3, TAF9B, RAB33A, IRAK1, DNASE1L1, NBDY, ETDC, PRPS2, GRIPAP1, RAB39B, RBM10, PHF6, ERCC6L, GLA, SAT1, TCEAL4, RNF113A, PDHA1, SMIM10L2B, PGAM4, PHKA2, KLHL34, PDZD4, ZMAT1, ZIC3, ZBTB33, OGT, CLCN5, F8A1, IGBP1, RTL8C, CD99L2, TMEM164, MTM1, MAGEE1, PDK3, MID1IP1, HNRNPH2, CSTF2, JADE3, MAGED1, CRIPTO3, TCEAL2, BEX5, CENPVL3, ZNF182, SMS, TMEM35A, RLIM, TIMM17B, CHST7, PGK1, SLC10A3, CASK, BCLAF3, ARAF, CDX4, TRO, IRS4, ZCCHC12, BEX3, HPRT1, SYP, STAG2, ZNF449, TCEAL3, TCEAL6, WDR45, TIMM8A, GPRASP1, ITGB1BP2, RPL10, PNMA3, FMR1, TSPYL2, PRRG3, TCEANC, PRPS1, NLGN3, ZNF711, NDUFB11, TFE3, HCCS, CNKSR2, AIFM1, MSN, ARMCX1, UBQLN2, ZNF275, ARMCX2, TCEAL8, ARHGEF9, NONO, TMEM255A, RAB9B, ZNF41, EBP, MCTS1, ZNF280C, NAA10, CCDC22, TMEM47, PJA1, DRP2, PWWP3B, INTS6L, DKC1, TMEM185A, RPS6KA3, DYNLT3, OCRL, ARMCX6, ATRX, PLP1, MAGEH1, VAMP7, TMSB15A, BCAP31, PCSK1N, GABRQ, ARMCX5, RPA4, MAGED4B, KLHL13, RAP2C, IDH3G, SNX12, AMOT, DUSP9, LAS1L, PNMA6A, HDAC6, MECP2, PLP2, ATP11C, MAGEE2, GTPBP6, SPIN4, BEX4, ATP6AP2, SPIN2A, IL13RA1, YIPF6, ZNF185, WWC3, HUWE1, PAK3, SUV39H1, ZXDA, FAM199X, LRCH2, PRDX4, CDK16, PHF8, RBMX, CCNQ, PCYT1B, SLC16A2, FTSJ1, ARMCX4, EOLA2, FAM50A, WDR13, NUDT10, ATP6AP1, DLG3, ABCB7, ARHGEF6, CUL4B, CHIC1, PQBP1, FAM3A, UBE2A, CHM, KCNE5, SOX3, PBDC1, NUDT11, GPR173, THOC2, FHL1, TCEAL9, NDUFA1, GRPR, MBTPS2, SSR4, RPGR, NXT2, FUNDC2, HTATSF1, HMGB3, SLITRK4, ELK1, SLC7A3, RTL8B, TCEAL5, VBP1, DCAF12L1, SLC25A5, PIGA, UBL4A, TAF1, BEX1, AMMECR1, ZCCHC18, BRCC3, IDS, KRABD4, PPP1R3F, RADX, HSD17B10, MAGED4, TCEAL7, PORCN, PSMD10, GDPD2, SMIM10L2A, TIMP1, TCEAL1, CAPN6, CLCN4, UTP14A, GNL3L, POU3F4, CETN2, MBNL3, NALF2, POLA1, SHROOM2, FOXO4, HEPH, NAP1L2, RPS6KA6, EMD, GPKOW, MPP1, EFNB1, SOWAHD, RP2, PABIR2, APEX2, SLC9A7, SPIN2B, ZXDB, RPL39, MID1, PPP2R3B, SLC25A14, MOSPD2, BEX2, MTMR1, RTL5, STEEP1, KLHL15, APOO, GLUD2, TSR2, DCAF12L2, ARMCX3, MED12, PDZD11, MOSPD1, OTUD5, SUPT20HL2, TRMT2B, SLC35A2, ITM2A, SMARCA1, G6PD, LAGE3, RTL8A, RPL36A, MORF4L2, MMGT1, TEX13B, UXT
Column: Table1.XLSX-S_Table_2_XCI-Unnamed_1

Genes (508): GBA1, GNG4, ARNT, SERTAD4, FH, RABIF, SHC1, PSEN2, ENTREP3, CSRP1, NRAS, CDC73, PRUNE1, ZNF281, CHRNB2, TARS2, MPZL1, PRKAB2, NIT1, UBQLN4, IGSF3, PIAS3, MRPL24, H4C15, C1orf226, NTPCR, LPGAT1, TRIM46, LMNA, EPHX1, ZBTB18, UAP1, SRP9, NUP133, SPRTN, TOR3A, ETV3, ADAMTS4, TMEM63A, F11R, GSTM4, ANP32E, IRF2BP2, SELENBP1, ADAR, LAMC1, MAPKAPK2, TRIM33, APH1A, LYPLAL1, C1orf74, ATP1A2, C1orf198, H3C14, ZNF124, SNX27, THBS3, PRRC2C, COA6, RNF2, PSMB4, TNNT2, NUCKS1, PPOX, CYB5R1, USF1, DDX59, GALNT2, TAGLN2, PIP5K1A, UCHL5, UBE2T, ABL2, ATP1B1, METTL13, ARF1, SV2A, TRIM17, DPH5, IGSF9, PLEKHO1, NHLH2, DARS2, POLR3C, PIGM, PRCC, TTF2, STX6, H4C14, H2BC26, H2BC18, LAD1, B3GALT2, RHOU, TOR1AIP1, FAM20B, NAXE, HENMT1, SCYL3, CA14, PPM1J, CR2, DEGS1, TAF5L, INTS7, HAX1, SOX13, CACYBP, INAVA, B3GALNT2, PEX11B, STRIP1, CNST, SHISA4, MOV10, CTSK, HIPK1, TPR, MINDY1, DUSP23, KIRREL1, SIKE1, BLZF1, ADAM15, RHOC, VPS45, VANGL2, ACBD3, COG2, TAF13, TRMT1L, MSTO1, RBM8A, C1orf116, ZNF670, NSL1, DCAF8, PHLDA3, RNF115, SSR2, POU2F1, MCL1, PGBD2, YY1AP1, PBXIP1, RALGPS2, S100A11, NEK2, SPATA46, AP4B1, KIF14, BTG2, MRPL9, UFC1, TMCO1, PYGO2, PRPF3, ENSA, ZC3H11B, METTL25B, ARHGEF11, RRP15, TOMM40L, GPSM2, PI4KB, MRPS21, OTUD7B, GNPAT, SLC39A1, TDRKH, PYCR2, DPM3, TMEM9, INKA2, CNIH4, CSDE1, KHDC4, CHML, LIN9, WDR26, SEC22B, PRDX6, IKBKE, CD1D, IGSF8, RAB25, DAP3, ALDH9A1, SLC19A2, PPFIA4, RFX5, RC3H1, COPA, ENAH, DUSP12, CEP350, FLVCR1, CERS2, RUMY2, UHMK1, ANGEL2, TMEM81, TOR1AIP2, TSPAN2, CYB561D1, DTL, ODR4, SLC25A44, SCAMP3, UBAP2L, CTTNBP2NL, METTL18, MIA3, FDPS, PACC1, S100A13, IQGAP3, SUCO, DESI2, GDAP2, SMG5, SDE2, FSAF1, MAP10, ZBTB37, LRIF1, ARL8A, CD46, TMEM167B, S100A6, VPS72, PMF1, BROX, SORT1, MRPL55, NUAK2, AIDA, FLAD1, CIART, BOLA1, TPM3, QSOX1, PMVK, KIAA0040, IPO9, PIGC, PFDN2, SCCPDH, CEP170, POGK, CELSR2, LAMTOR2, ZNF669, MTMR11, MAP3K21, MEX3A, LEFTY2, PEX19, DEDD, SF3B4, HEATR1, ABCB10, ZNF678, KLHL12, GLMP, RAB29, LTAP1, ASH1L, ZNF697, TSTD1, H3-3A, CRABP2, DENND4B, B4GALT3, AHCTF1, MRPS14, TOMM20, BLACAT1, GGPS1, RO60, RGS16, SLC25A24, DHX9, LGALS8, ATF3, CENPL, PTPN14, H3C15, CGN, H3C13, TIPRL, LYSMD1, ATP8B2, THEM5, ATP1A1, OLFML3, TAF1A, NES, WDR3, SLC50A1, CDK18, LRIG2, CLK2, COP1, TSEN15, GLUL, GORAB, FBXO28, RSBN1, C1orf54, CCT3, PRMT6, AMPD2, RBM15, RNPEP, MTR, CCSAP, RAB4A, TMEM183A, NOTCH2, RIT1, GNAI3, JMJD4, TIMM17A, NCSTN, MTARC1, ATP5PB, ATXN7L2, ANXA9, IVNS1ABP, BPNT1, GON4L, IBA57, VASH2, HDGF, ARPC5, JTB, S1PR1, ZNF687, DCLRE1B, NID1, ACBD6, SNRPE, ELF3, ACP6, CENPF, H2AC21, H2BC21, CHTOP, TSNAX, LEFTY1, EEIG2, S100A14, MPZ, RPS27, S100A4, MLLT11, EXOC8, EGLN1, ASPM, IER5, C1orf115, C1orf35, DRAM2, PBX1, CREB3L4, ZNF692, KDM5B, RUSC1, PPP1R15B, COX20, NVL, CRTC2, SNAP47, PCNX2, GUK1, NUF2, TATDN3, CD55, NPR1, ITLN2, DDX20, URB2, HNRNPU, EIF2D, SLC41A1, ARV1, ADSS2, ZBTB7B, YOD1, ISG20L2, S100A16, ZNF496, KCTD3, AHCYL1, CLCC1, SETDB1, RUMY4, NUDT17, H3-4, UBE2Q1, CDC42SE1, TADA1, PPP2R5A, RCOR3, UTP25, MAP1LC3C, KCNA3, GPR52, EPRS1, DSTYK, NENF, PHGDH, ADIPOR1, C1orf56, IARS2, PFKFB2, CAMSAP2, BCAS2, PEA15, SLC16A1, CAPN2, VANGL1, CREG1, AMIGO1, LBR, BCL9, GOLPH3L, KLHDC9, COQ8A, RAB3GAP2, ZBTB41, USP21, C2CD4D, MGST3, SNAPIN, KRTCAP2, ANKRD35, CIMAP3, ILF2, PARP1, ELK4, WDR77, TP53BP2, SYT11, EFNA3, RUMY1, XPR1, MPC2, CKS1B, MDM4, SLC45A3, GSTM3, MAN1A2, SARS1, TRIM11, CAPZA1, PSMD4, H2AC20, NDUFS2, PTGFRN, VAMP4, LENEP, SFT2D2, RBBP5, KIF21B, LAMTOR5, TRIM45, GLRX2, STXBP3, EFNA4, GPATCH4, EFNA1, EXO1, PSRC1, UCK2, RNPC3, PAQR6, RAB13, TRAF5, TUFT1, TARBP1, ATP2B4, RGS2, MTX1, SH3BP5L, SEMA6C, PHTF1, SLC27A3, IRF6, INTS3, SYT6, GPR161, H2AC25, S100A10, LAMC2, ARHGEF2, RNF187, PSMA5, EDEM3, PRPF38B, ETNK2, ZNF672, CEPT1, SDHC, TFB2M, POGZ, HSD17B7
Column: Table1.XLSX-S_Table_2_XCI-Unnamed_6

Genes (958): PTGFRN, AXIN1, CENPT, TIMM17A, CD55, BLZF1, MRPS21, HSD11B2, USP21, RNF2, EIF2D, CNST, PACC1, SETD1A, TNFRSF12A, SBK1, SDE2, POU2F1, INTS7, AMIGO1, GON4L, THBS3, ZNF48, HAS3, GINS2, IGSF9, PEX19, HERPUD1, PGBD2, TMEM183A, BOLA1, QSOX1, SRP9, USP7, GOLPH3L, RPS27, USF1, MT1E, CDC73, GAN, SETDB1, ALG1, FUS, LAMTOR5, CNIH4, ZNF597, TBC1D24, KDM5B, BCKDK, IKBKE, KRABD5, RPUSD1, H3C13, CLDN9, ARHGEF11, PDPK1, SPATA46, PFKFB2, USP10, ST3GAL2, H2BC21, ATP2B4, CYB5R1, H3C15, GSTM4, CDIPT, MRPL55, YPEL3, COX20, TMEM167B, ZBTB37, FBXO28, FLAD1, PPL, AHSP, TTF2, DENND4B, MPZL1, CNEP1R1, CBFB, TUFT1, HSD17B7, C16orf54, CHMP1A, NUBP2, RBL2, ELOB, CKS1B, LPGAT1, RCOR3, DDX19A, RAB26, RUMY1, LDAF1, DCTN5, MRPL24, CA14, KCNA3, HIRIP3, LCAT, ARF1, E2F4, ZC3H18, CR2, CDH3, PBXIP1, CNOT1, ESRP2, VAMP4, ZNF200, BCL9, ZNF319, PARD6A, ELMO3, OLFML3, KHDC4, MBTPS1, SCNM1, CDC42SE1, TNRC6A, RHOC, PYCR2, UAP1, CMTR2, IPO9, N4BP1, ATXN1L, HSDL1, LMNA, H4C15, TENT4B, PPFIA4, NTPCR, BOLA2B, UBFD1, RPS15A, MOV10, ORAI3, UQCRC2, MARF1, MRPS34, JPH3, EGLN1, CCP110, SLX4, RBM8A, SHISA4, CMC2, TUFM, MTARC1, MPC2, SF3B3, RRN3, ZNF670, ADIPOR1, COQ7, EEF2KMT, EDC4, LONP2, SLC19A2, NAA60, JMJD8, TELO2, METTL13, FLVCR1, GPATCH4, PIGM, RBBP5, ELK4, TOMM20, GNPAT, UCK2, SEC14L5, TAOK2, DARS2, RGS2, ZNF668, ADAT1, RAB40C, NME3, WDR24, H2BC26, SH2B1, AMFR, POLR3C, KARS1, MMP25, GLG1, NAE1, B3GNT9, RAB4A, SELENBP1, RO60, PPP2R5A, ARPC5, INO80E, MGST3, H3-3A, EEF2K, JTB, HEATR1, CENPN, BTG2, SRRM2, C2CD4D, CIAO3, KLHDC4, EPHX1, CORO1A, UBAP2L, LGALS8, H2AC21, ASH1L, PARP1, IFT38, UBN1, ENKD1, IARS2, H2AC19, HSD3B7, TMEM63A, SLC7A6, TRMT1L, CCDC78, TRAF7, C1orf226, VKORC1, GABARAPL2, ACBD3, LAD1, EFNA3, CPNE2, GORAB, DTL, DEGS1, DEXI, XPR1, CIMAP3, PLEKHG4, STRIP1, STX6, SETD6, ATP6V0D1, KLHL12, ANXA9, MT1F, CTCF, S100A6, MTR, KLHDC9, CDIP1, RNF115, TMEM81, TOR1AIP2, GCSH, SLC39A1, MAN1A2, PHAF1, MTHFSD, RSL1D1, COG8, ZSCAN10, ZNF785, ISG20L2, NDUFAB1, E4F1, SLC12A4, CHTF18, PSMB10, PLEKHO1, TRIM17, KAT8, TIPRL, RPS2, LYSMD1, GFOD2, PCNX2, PSKH1, GOT2, CGN, NUDT16L1, ZNF669, CMTM4, DPM3, TARS2, ZNF692, APRT, TAF1C, INTS3, HAGHL, SNN, BROX, HEATR3, ACBD6, AMPD2, MAP1LC3C, RABEP2, SIKE1, SLC45A3, NHERF2, INAVA, NIP7, SOCS1, ANKRD35, ZNF213, UTP4, CPNE7, ORC6, CAMSAP2, SFT2D2, PLK1, DNAJA3, LYRM1, AHCYL1, PSMD4, CYB5B, MRPL9, AARS1, THEM5, SLC16A1, ZNF768, ZNF678, SLC41A1, ZNF267, WDR59, TCF25, DCUN1D3, PMVK, ODR4, STUB1, TBL3, RUMY4, TRAP1, OGFOD1, PALB2, PRUNE1, KDM8, RUMY2, SERTAD4, COPA, BBS2, DEF8, MT2A, KLHL36, SLC22A31, FBXO31, ERCC4, ARHGEF2, BAIAP3, METTL25B, LRIG2, CFAP20, CRABP2, ACSF3, EXO1, S100A16, NVL, GNPTG, SYT11, NDUFB10, METTL26, COQ9, MAPK3, TSEN15, NUTF2, ACD, ZNF747, LIN9, NDRG4, C1orf35, RNF187, PTPN14, GPSM2, IRF2BP2, TPR, DHODH, ANP32E, ATP1B1, B4GALT3, CYLD, UBALD1, DHX9, PARN, NOTCH2, IRX3, NQO1, MT1H, PGAP6, IL17C, SYNGR3, TRIM45, MEAK7, TMEM170A, BLACAT1, PRRC2C, TMEM208, RFX5, CDH1, GPT2, MPV17L, UNKL, SSR2, SNAP47, TOMM40L, VPS45, UBE2I, ARMC5, UBE2T, S100A11, TSTD1, WFIKKN1, PI4KB, CHD9, CARHSP1, ASPM, C1orf198, PRKAB2, PHLPP2, NSL1, WDR90, DUSP23, ZNF281, CACNA1H, PSMD7, PYDC1, CAPN2, EXOC8, DOK4, GDE1, MARVELD3, TFAP4, FH, CHTOP, PSMB4, SCAMP3, ATP1A1, METTL9, GBA1, TMEM186, CCNF, LCMT1, SH3BP5L, HAPSTR1, ITLN2, ITPRIPL2, NAXE, HMOX2, S100A13, COG2, S100A14, HDGF, SLC38A7, RRP15, PRSS27, KIF21B, EMP2, CARMIL2, NENF, EXOC3L1, CHST4, SPATA33, CLCC1, DPH5, ZNF75A, RNF166, VASH2, SLC25A44, RGS16, NHLH2, DECR2, PIEZO1, H4C14, SALL1, RIT1, FBXL19, EARS2, MAP1LC3B, KRTCAP2, PLA2G15, MAPK8IP3, RSBN1, SARS1, OTUD7B, PSRC1, PDP2, ARNT, MTX1, LITAF, RSPRY1, TRIM46, GLRX2, GPR52, PSEN2, CIART, MIA3, CTTNBP2NL, S100A4, NUP133, BCAR1, DUSP12, PMF1, VPS4A, UFC1, RUSF1, B3GALNT2, CSRP1, NUDT17, KREMEN2, ZNF174, EFNA4, H2AC18, RHBDL1, ZNF646, CHML, AKTIP, VASN, POLR3K, TMCO1, MEX3A, TSPAN2, CFAP263, CLCN7, FLYWCH1, SOX8, IER5, CAPZA1, BRD7, CLK2, RAB13, ABCC1, EMC8, JPT2, IRF6, EIF3CL, TMEM219, COQ8A, ZCCHC14, ENTREP3, SHCBP1, PKMYT1, MT1G, CENPL, C1orf116, SEPHS2, GLUL, EFNA1, SLC25A24, PPP4C, H2BC18, KATNB1, GALNT2, PPM1J, KNOP1, DYNC1LI2, TADA1, PRDX6, PGP, DAP3, ENAH, KIF22, TRIM33, RC3H1, GSTM3, SMG1, CTU2, LEFTY1, C1orf56, LDHD, PRM1, DCTPP1, TAGLN2, PIAS3, QPRT, FHOD1, NFATC2IP, NEK2, CEP20, SPG7, WDR77, PHGDH, LENEP, SNAPIN, TAF13, CLDN6, ANGEL2, CTSK, CDK10, USP31, CSDE1, ZNF124, GTF3C1, ALDOA, MSTO1, PAQR6, PHKG2, YY1AP1, H2AC25, GGPS1, RMI2, ARV1, NPR1, DESI2, RNPC3, CYBA, POGZ, PHTF1, HIPK1, CEP170, PYGO2, GLMP, AHCTF1, DCLRE1B, ATP1A2, PPOX, CHRNB2, WDR3, RBBP6, PIGQ, CRTC2, MRPS14, ZNF496, KCTD3, PRMT6, ZNF672, MLST8, ALDH9A1, RALGPS2, MATCAP1, CSNK2A2, ZNF697, CFDP1, ZNF205, PEA15, H3-4, CCSAP, GPR161, ROGDI, EME2, ABL2, HENMT1, TP53BP2, UBQLN4, SLC50A1, VPS35, ANTKMT, YOD1, NID1, KCTD5, HNRNPU, PIGC, MTMR11, CD1D, NHLRC4, MLYCD, PSME3IP1, THOC6, TRIM11, DHX38, RABIF, AIDA, ATMIN, VANGL1, NUAK2, NSMCE1, CAPN15, TIGD7, C1orf54, ARHGDIG, ETV3, CYB561D1, MSRB1, TGFB1I1, PYCARD, VPS72, TATDN3, HAX1, SF3B4, CDR2, COX4I1, PAGR1, ZNF598, FSAF1, SCYL3, CEP350, DNAJA2, TFB2M, METTL18, ZNF263, MDM4, RNPS1, ZC3H11B, PIP5K1A, ETNK2, ZNF689, ZFP90, HBQ1, PKD1, RBM15, SYT6, DEDD, TDRKH, ZBTB41, GNG4, FLYWCH2, NRAS, PRPF3, SNAI3, IL4R, C1orf115, URB2, RHBDF1, SCCPDH, EEIG2, IBA57, ATXN2L, CD2BP2, MAPKAPK2, TOR1AIP1, CACYBP, PEX11B, RHOU, TOR3A, MMP15, MVD, EIF3C, TMEM9, TRAPPC2L, PSMA5, NOMO1, SPATA2L, PRRT2, NES, COP1, STXBP3, MT1X, KIRREL1, DDX59, CENPF, GPRC5B, PBX1, BRICD5, PRPF38B, MCRIP2, METRN, H3C14, DBNDD1, NTAN1, CHP2, UCHL5, LTAP1, GFER, UBE2Q1, UTP25, MAP10, FAM20B, SLC7A6OS, PRR14, ADSS2, PRMT7, LBR, FDPS, GNAI3, NAGPA, IVNS1ABP, S1PR1, SDHC, FAM234A, ANKS3, TNNT2, GGA2, ZC3H7A, PHLDA3, TARBP1, DOC2A, GUK1, TRAF5, POLR3E, CDT1, TAF1A, GSPT1, NTHL1, PDXDC1, ATP8B2, MON1B, MAF, ADAMTS4, GDAP2, NUP93, SHC1, PDPR, ARL8A, TSNAX, CHST6, TPM3, MPZ, NUCKS1, ARL6IP1, POLR2C, CIAO2B, AP1G1, BFAR, THAP11, RNPEP, PAQR4, RNF40, ECI1, NOL3, DSTYK, POU5F1B, CELSR2, EDEM3, LAMTOR2, SEZ6L2, LAMC2, SUCO, DUS2, RPL13, DRAM2, WDR26, HCFC1R1, NDUFS2, ACP6, SNRPE, TBC1D10B, ZDHHC7, ZKSCAN2, MLLT11, HAGH, DPEP3, CCT3, UQCC4, FANCA, FAHD1, ZNF500, COTL1, HSBP1, SGF29, ADAM15, TSR3, INKA2, ATP5PB, FCSK, ILF2, LEFTY2, CEPT1, FBXL16, BPNT1, SNX27, SDR42E1, NMRAL1, TMEM231, XPO6, ZNF764, NCSTN, RAB3GAP2, VANGL2, SLC27A3, ENSA, GLYR1, DDX20, ELF3, PMM2, KIF14, TAF5L, S100A10, USB1, BCLAF1P2, BCAS2, SLC7A5, TEDC2, IST1, JMJD4, NIT1, SEMA6C, RAB29, CMTM3, ZNF688, C1orf74, AP4B1, H2AC20, PDF, CERS2, SOX13, ZNF687, PFDN2, MRPL28, RAB25, F11R, NUF2, ADAR, ZBTB7B, NOB1, THUMPD1, SNRNP25, MAZ, DRC4, LUC7L, IGSF8, COA6, UHMK1, NUBP1, EPRS1, STX4, SMG5, ATF3, CIAPIN1, MPHOSPH6, POGK, KIAA0040, CDK18, RHOT2, MCL1, IQGAP3, ABCB10, RUSC1, AMDHD2, HDIP1, TSC2, CD46, APH1A, MAP3K21, PRCC, SORT1, MINDY1, SPRTN, ZNF629, VPS35L, METTL22, ATXN7L2, NUDT21, NME4, CREG1, EXOSC6, RFWD3, ZFP1, BICDL2, CREB3L4, SEC22B, MPG, SV2A, ZBTB18, CBLN1, FBRS, B3GALT2, TERF2, LYPLAL1, IGSF3, PRSS8, DCAF8, LRIF1, LAMC1, CES2, ZNF778, DDX19B, PPP1R15B, COG4, C16orf86, DDX28
Column: Table1.XLSX-S_Table_2_XCI-Unnamed_7

Genes (447): CNEP1R1, TMEM219, PDPR, ORAI3, UTP4, MLST8, ACSF3, NIP7, HEATR3, ZNF688, ZNF200, COQ7, CYB5B, CENPN, USP7, THUMPD1, DHX38, CSNK2A2, GOT2, FAM234A, NUBP1, HCFC1R1, DDX19A, UBFD1, DHODH, NME4, KLHDC4, FBXL19, SOX8, UQCC4, CDR2, SETD6, NAGPA, USP31, PSMD7, SEZ6L2, ARL6IP1, RPL13, RFWD3, HSBP1, CNOT1, AHSP, PIEZO1, ZNF319, CIAO3, SLC7A6OS, PGAP6, EEF2K, USB1, RAB40C, GPRC5B, MAZ, ZNF778, ESRP2, DOC2A, BOLA2B, EXOC3L1, AARS1, CMTM3, SYNGR3, HSDL1, DRC4, TELO2, MMP25, SLC12A4, DCTN5, ANTKMT, CTCF, TGFB1I1, AP1G1, TCF25, KRABD5, THOC6, LCAT, CLDN9, FCSK, SLC22A31, SGF29, EEF2KMT, HDIP1, DDX28, ZNF747, ZNF267, PHAF1, ZC3H18, NOL3, SETD1A, CBLN1, ELOB, MON1B, BCKDK, FAHD1, RAB26, FBXL16, RHBDF1, COG4, NUDT16L1, ITPRIPL2, CHP2, LONP2, MT2A, KARS1, DNAJA2, ERCC4, MT1E, IFT38, COQ9, NAE1, PPL, ZNF785, TENT4B, YPEL3, OGFOD1, PDPK1, IL17C, C16orf86, DCUN1D3, CCP110, WDR24, CBFB, PYCARD, AMDHD2, MT1F, CYBA, GAN, NTAN1, EIF3CL, ORC6, RNPS1, AMFR, MAPK8IP3, TUFM, SNN, DEXI, GCSH, CDIPT, ZNF768, MPHOSPH6, PRM1, GLG1, VKORC1, RMI2, GNPTG, HMOX2, VPS35L, HAGHL, NDRG4, COTL1, UQCRC2, CENPT, CHMP1A, TEDC2, ZNF263, PALB2, NUP93, CDK10, PDXDC1, GDE1, TSR3, ZCCHC14, CIAPIN1, SPG7, VPS35, FBXO31, MSRB1, IL4R, NAA60, MEAK7, JMJD8, ABCC1, RNF40, KLHL36, CDIP1, IRX3, NDUFB10, ZNF48, CLDN6, ZNF205, COX4I1, CPNE7, SLX4, PHKG2, BCLAF1P2, PKMYT1, TFAP4, TMEM231, ATXN2L, LDHD, NFATC2IP, EME2, ZNF598, SNAI3, POLR3E, FHOD1, JPT2, KIF22, LDAF1, PAQR4, TAF1C, PKD1, CPNE2, CORO1A, SH2B1, CMTM4, PRSS8, INO80E, GFER, CHST6, MPG, DYNC1LI2, RBBP6, PLEKHG4, NOMO1, LITAF, NUBP2, DOK4, UBE2I, ROGDI, MRPS34, USP10, FANCA, SPATA33, PRRT2, VASN, AXIN1, NHLRC4, CCNF, MVD, SPATA2L, BFAR, ELMO3, DUS2, MPV17L, MAPK3, PYDC1, CMC2, CFDP1, BICDL2, CEP20, ZKSCAN2, THAP11, TSC2, ANKS3, ZNF668, BCAR1, ZFP1, DBNDD1, STUB1, CFAP263, FLYWCH1, RSPRY1, PSMB10, RNF166, DECR2, HAGH, SDR42E1, FUS, RABEP2, METTL26, LYRM1, PLA2G15, ZSCAN10, MT1G, BBS2, WDR59, NTHL1, NOB1, TRAP1, HBQ1, EMC8, ST3GAL2, CARMIL2, BRD7, ZNF75A, TERF2, KCTD5, VPS4A, XPO6, SRRM2, ALDOA, TMEM170A, ZNF597, DNAJA3, DEF8, EDC4, RSL1D1, MT1H, RHOT2, CHD9, NUDT21, ATMIN, SF3B3, PRMT7, CCDC78, MARVELD3, UBALD1, UBN1, DCTPP1, KATNB1, FBRS, NME3, GPT2, E4F1, RPS2, ADAT1, TRAPPC2L, PDF, PDP2, SNRNP25, RHBDL1, QPRT, ACD, ZFP90, CLCN7, DPEP3, UNKL, WDR90, HSD11B2, PSME3IP1, PRSS27, LUC7L, GSPT1, SEC14L5, COG8, MCRIP2, B3GNT9, LCMT1, E2F4, SLC38A7, HSD3B7, GGA2, SLC7A5, HAS3, ZDHHC7, ZNF500, ZNF764, PGP, SALL1, CFAP20, KAT8, NDUFAB1, ZNF174, PARD6A, ENKD1, ZNF646, SLC7A6, EMP2, CIAO2B, POLR3K, RRN3, SHCBP1, TBC1D10B, NSMCE1, STX4, C16orf54, ATXN1L, SBK1, MTHFSD, SMG1, TNRC6A, HAPSTR1, KNOP1, MAP1LC3B, IST1, TRAF7, PSKH1, CAPN15, APRT, TNFRSF12A, DDX19B, SEPHS2, ZNF213, TMEM186, METTL22, ZNF689, JPH3, ECI1, CDH1, MMP15, MBTPS1, PMM2, GABARAPL2, GLYR1, KREMEN2, ARHGDIG, BAIAP3, MRPL28, PRR14, NOMO2, ZC3H7A, MAF, AKTIP, RPS15A, TBC1D24, EARS2, METRN, CMTR2, HERPUD1, ATP6V0D1, POLR2C, MLYCD, NMRAL1, TMEM208, CYLD, CARHSP1, CES2, MATCAP1, TAOK2, CD2BP2, WFIKKN1, NUTF2, CDT1, GFOD2, PLK1, RUSF1, RPUSD1, ALG1, CHST4, CTU2, CHTF18, HIRIP3, METTL9, RBL2, NHERF2, PPP4C, FLYWCH2, MARF1, NQO1, PARN, GTF3C1, TBL3, PHLPP2, ZNF629, GINS2, KDM8, TIGD7, PIGQ, CACNA1H, EXOSC6, ARMC5, N4BP1, SOCS1, MT1X, PAGR1, BRICD5, EIF3C, CDH3
Column: Table1.XLSX-S_Table_2_XCI-Unnamed_8

Genes (426): ICE1, HNRNPAB, SMIM3, C5orf22, SLF1, CEP120, WDR36, CLPTM1L, LRRTM2, PHAX, RMND5B, CENPK, HEXB, DBN1, SPARC, SLC12A2, CEP72, SLC30A5, LMNB1, MAP3K1, CCDC127, BOD1, SRD5A1, REEP2, RPS14, RAD1, ADGRV1, HNRNPH1, ZNF300, CNOT6, CCDC112, HARS1, SCGB3A2, MAP1B, LIFR, ADRB2, ZMAT2, OTULINL, PARP8, CDO1, PLK2, BRD9, LEAP2, SMN1, FGFR4, CMBL, TMED9, SLC25A46, VCAN, UIMC1, LPCAT1, MED10, MRPL22, ZFYVE16, MAML1, CD74, MED7, MBLAC2, RICTOR, ETF1, RPL26L1, DHFR, SPATA24, GFM2, TRIP13, HSD17B4, PCYOX1L, SNX18, MXD3, NSD1, PROB1, THOC3, HMGXB3, RAI14, LSM11, NEURL1B, KIF2A, TRIM36, GPBP1, ZCCHC10, CCNH, ZCCHC9, UBLCP1, TXNDC15, PAIP2, SMIM15, WDR55, YTHDC2, FBXW11, CCNB1, TRAPPC13, STC2, GTF2H2, PRR7, PCDHB10, MTREX, ZNF346, TMCO6, TSPAN17, CETN3, YIPF5, FAF2, RNF130, RELL2, FAXDC2, SEPTIN8, N4BP3, TRIM52, ERCC8, NLN, RARS1, GPRIN1, BNIP1, MAPK9, GCNT4, IK, POC5, SLC38A9, DIAPH1, LMBRD2, PGGT1B, SHLD3, CPEB4, MAT2B, PURA, PCDHB2, SNX2, CLK4, OTULIN, HDAC3, UBE2D2, MGAT4B, EXOC3, MACIR, TBC1D9B, OXCT1, SLU7, ISOC1, WDR41, SPRY4, TTC1, GPR151, DCP2, PDLIM4, SERINC5, KDM3B, TCERG1, NDUFS4, KIF20A, OCLN, MRPS27, SETD9, PLEKHG4B, MTRR, FAM114A2, IQGAP2, BTF3, HMMR, JADE2, UQCRQ, ELL2, DELE1, AP3B1, ERBIN, HTR1A, MCCC2, B4GALT7, FASTKD3, HINT1, AP3S1, C5orf24, ALDH7A1, PHYKPL, AFF4, CCDC69, ARSK, NNT, CHD1, SKP1, CTNNA1, ZFP62, FAM169A, MGAT1, TAF9, NIPBL, ZNF879, SMAD5, LTC4S, CCNG1, RBM22, SHROOM1, CCDC152, GM2A, FST, HSPA4, LHFPL2, MATR3, PCDHB3, ZNF622, GPX3, TGFBI, UBE2B, ARRDC3, RGS14, NOP16, DMXL1, SGTB, AK6, CENPH, PANK3, TENT2, HMGCS1, C5orf15, DEPDC1B, DNAJC18, F2R, TRIM23, TBCA, FCHSD1, NHP2, SRA1, LARP1, SLC1A3, MTX3, ENC1, MYO10, PCDHB16, RPS23, CCT5, NDUFA2, FBLL1, REEP5, EMB, RAB24, PTCD2, CSNK1A1, TRIM41, ERGIC1, SRFBP1, ANXA6, TMED7, COX7C, FAM53C, CLINT1, SMN2, POLR3G, DDX41, SKP2, DCTN4, IPO11, CXXC5, IRF1, DUSP1, PCDH1, ANKRD34B, RIMOC1, CANX, NREP, VDAC1, SLC35A4, RASA1, ADCY2, NADK2, APC, ATG12, MACROH2A1, CLTB, DNAJC21, HARS2, UBTD2, HOMER1, PELO, TMEM167A, RAD17, FBXO38, GNPDA1, DPYSL3, CCNJL, PJA2, TRIO, FAM193B, RIOK2, CDC25C, TENT4A, MRPS30, PPP2CA, SEC24A, PPIP5K2, MYOZ3, RACK1, F2RL1, MAN2A1, GFPT2, PCDHB5, EGR1, TAF7, BASP1, ZBTB35, MARCHF6, GIN1, NDFIP1, MRPL36, MTMR12, TIGD6, ZNF354B, LARS1, TARS1, APBB3, PDGFRB, SRP19, PRKAA1, GTF2H2C, GRK6, RPL37, GOLPH3, SREK1IP1, KIF3A, G3BP1, THG1L, MEGF10, MOCS2, DHX29, TNPO1, ATOX1, MRNIP, RNF14, CDC23, SREK1, LYSMD3, RBM27, CAMLG, PCDHB15, GPX8, HSPA9, PDLIM7, PAIP1, CSNK1G3, CDC42SE2, PWWP2A, NUDCD2, PFDN1, PTTG1, HMGCR, F12, PPIC, C5orf34, HNRNPA0, ANKRA2, GRPEL2, RGMB, CNOT8, ZNF354C, NUP155, CERT1, FLT4, MZB1, CBY3, TNIP1, SUB1, SCAMP1, CYFIP2, RNF145, PCDHB4, SLC26A2, KGD4, ATPSCKMT, ZBED8, LYRM7, SPDL1, SNCB, PPWD1, KIAA1191, PCDHB13, FEM1C, ZNF608, MARVELD2, SAP30L, SLC12A7, DROSHA, BDP1, NDST1, JMY, NDUFS6, RNF44, SKIC3, IL6ST, ATP6V0E1, PPP1R2B, BRD8, PRELID1, UTP15, GEMIN5, SQSTM1, NUDT12, TMEM161B, NSUN2, XTBD1, ERAP1, LMAN2, SFXN1, TCOF1, MIER3, TERT, IRX2, ZNF354A, ARAP3, NPM1, UGT3A2, ZFR, SDHA, RUFY1, SH3PXD2B, STARD4, DIMT1, PCDHB12, AGGF1, NSA2, HIGD2A, SAR1B, BRIX1, DDX46, SEMA6A, PRRC1, PAM, CDK7, PCDHB14
Column: Table1.XLSX-S_Table_2_XCI-Unnamed_14; Table1.XLSX-S_Table_2_XCI-Unnamed_15

Paper: PMC11101176 (part 1 of 3)
